Paper: PMC3753542
Gene lists read by software from the paper's tables and supplementary files (Rummagene). Names were converted to human gene symbols, whatever the organism studied; row order is not kept.

Column: ncomms3212-s4.xls-Table_S13-Supplementary_Data_3_Myotis_brandtii_pseudogenes
Caption: Supplementary Data 3Myotis brandtii pseudogenes
Genes (181): TCTN1 CRYGN TIGD6 SYT5 MPDZ TUT1 COPS7A GUCA1C GPR137 FBXO48 ZNF346 NINJ2 RPH3AL ZDHHC1 PRLH CIRBP COQ5 YIPF1 BRD8 RHBDL3 RYBP PMF1 SEMA4G SALL2 EXOG GPNMB HSF4 ARHGAP33 ADD2 RP1 POMGNT1 FAM114A2 MALRD1 MDC1 REX1BD CLEC10A ABCB8 FBXW9 EDA2R ZMYND10 KICS2 DYNAP CITED1 SASH3 ACBD4 ANKLE1 EFCAB12 DDIT3 ANKRD44 GSG1 APBB3 FHAD1 ALG13 KRABD2 ZDHHC12 ZBED11 NDUFAF5 MFSD2A DHRS7 CAPRIN2 KMO RAB38 PSMD8 SLC16A12 THAP9 PLEKHG2 NAT16 CFAP70 NCEH1 CDKN1B ASIC4 ACADVL NEIL1 PRDM4 ZHX3 MAGT1 P4HA3 ACLY KCTD10 SPATA16 CTSE CCN5 GPATCH4 CRYBA2 ANKRD27 LRRC41 PTOV1 SPAG8 ZMYM5 GRAMD2A NEK1 GRP ENPP3 RAB5IF LITAF RAB5C PRMT2 ADAM15 NPFFR2 MYLK4 AVPR2 VSIG4 ASAP3 DEPDC4 TCEAL4 MATN4 CARF CDKL4 TMEM79 MTMR11 ZBTB17 PUM1 MRI1 PRDM15 SKP2 ZSWIM2 MRPS18A CPLX2 DUS4L FCHSD2 MBD1 RUNX1T1 SLC2A12 TMEM234 LIM2 SAMSN1 AMHR2 VDR DDOST FAM170A COQ3 ADCYAP1 SLC60A2 POLR2H IQSEC1 TM4SF19 OCSTAMP FGD6 TIGD7 FRMD5 TTLL4 PAX6 DAZAP2 KANSL2 GSTK1 ACD BRIP1 LAMTOR2 UPK3B SOSTDC1 FKBP8 MYH7B WFDC3 EXOC3L1 PVRIG CSNK2B WFDC6 MXD3 ODAPH AHSG NDUFS7 SERPING1 CIDEC SNED1 PKD1L2 API5 REEP4 IL18RAP PROSER3 TPCN1 STOML1 P2RX6 CCDC107 SMG7 RHBDD2 RNF34 PRICKLE4 HINFP TIGIT GCSAM CLDN16

Column: ncomms3212-s5.xls-Table_S9-Supplementary_Data_4_Liver_genes_differentially_expressed_during_hibernation_in_M_brandtii
Caption: Supplementary Data 4Liver genes differentially expressed during hibernation in Myotis brandtii
Genes (116): PRDX4 SIGLEC5 CTRL RPS26 TMPRSS4 OTUD1 MED22 CDK11B TCL1A GP2 CA12 NCR3LG1 ARF1 ANGPTL8 H3-3B DBI PPIC SLC1A4 OR8B4 INHBC DTX3L OSGIN1 REM2 SFTPD NACA LYPD3 CFH CYCS TTC1 CLPS RPL13 SSR3 RPS8 RPL5 CX3CR1 CCT3 GAPDH ZG16 CPNE7 IDO2 PLS1 C22orf15 CELA2A NDUFA3 CAPN9 RHBG NPAS4 CALM1 VDAC2 RPL4 PTPRH FGF21 CD163 CTRC CTRB1 SELENOH OPCML PNLDC1 IFT88 RNASE4 CEL IDO1 GNAZ RPL26 INHBE ELOVL2 EEF1A1 PRSS3 CPA2 FBXO42 KIF1A CFAP144 UBE2D4 CPA1 RPL10A ENO1 ANKRD61 ING1 RNASE1 SNRPC CPB1 REXO2 CLSTN3 NR4A1 RPL3 SPIB SLC51A SLC6A14 PLET1 CYP4X1 FAU RPL12 PLA2G1B TJP3 MTHFR RPL37 ATG101 NUP210 PRPS1 PPIH FOS TMEM86B PLAAT3 RPLP1 RPL21 SFTPA1 TMEM230 C1QTNF6 HSPA8 G0S2 LOX PTPRS SPDYC ARSD RPL7 SCN2A

Column: ncomms3212-s1.pdf-5-Gene
Caption: Supplementary Figures, Tables, Notes, Methods and References.Supplementary Figures S1-S19, Supplementary Tables S1-S17, Supplementary Notes 1-4, Supplementary Methods and Supplementary References
Genes (28): CHCHD5 ARMC5 SUPT20H DAZAP2 ECE2 CASP8AP2 KHDC3L CKAP2 CADM1 ETF1 CHIA DDX5 DHX8 NUDT21 XK BAG6 CWC25 GOT2 EEF1A1 PTGFRN CYCS CUL1 CDAN1 ATG14 FBXO31 ATP8B3 SLC7A3 CLDND1

Column: ncomms3212-s1.pdf-6-NA
Caption: Supplementary Figures, Tables, Notes, Methods and References.Supplementary Figures S1-S19, Supplementary Tables S1-S17, Supplementary Notes 1-4, Supplementary Methods and Supplementary References
Genes (28): LSM7 GAPDH ILF2 GPBP1 GALNT11 FTH1 GOLIM4 EIF2S3 FTL HMGB2 HMGN4 GLTP HNRNPH2 KIF15 ING1 IFT20 HMGN1 IPO4 IGF2BP2 FUNDC2 INO80C MAST2 EIF4A3 LSM14A IFT122 KPNA2 MARK3 EIF5

Column: ncomms3212-s1.pdf-7-ORF61
Caption: Supplementary Figures, Tables, Notes, Methods and References.Supplementary Figures S1-S19, Supplementary Tables S1-S17, Supplementary Notes 1-4, Supplementary Methods and Supplementary References
Genes (8): MAD2L1 MED22 CDC25A MORF4L1 XK MDK CHCHD4 MMGT1

Column: ncomms3212-s1.pdf-9-NA
Caption: Supplementary Figures, Tables, Notes, Methods and References.Supplementary Figures S1-S19, Supplementary Tables S1-S17, Supplementary Notes 1-4, Supplementary Methods and Supplementary References
Genes (7): NOP10 NGRN NONO NKAP SNU13 XK NOP14

Column: ncomms3212-s1.pdf-10-NSF
Caption: Supplementary Figures, Tables, Notes, Methods and References.Supplementary Figures S1-S19, Supplementary Tables S1-S17, Supplementary Notes 1-4, Supplementary Methods and Supplementary References
Genes (29): PEX5 RPL26 RPL6 RPL36A PPP3CC ATIC XK PRDX3 PIK3R2 RPL4 RPL36 RPL21 RPL37A RPL29 RPL18 RANBP1 PABPC4 RPL27A RPL17 RPL32 PTMA RPL27 RPL31 RPL19 PDCL3 PRDX5 PCID2 RPL13 RPL12

Column: ncomms3212-s1.pdf-11-RPL7
Caption: Supplementary Figures, Tables, Notes, Methods and References.Supplementary Figures S1-S19, Supplementary Tables S1-S17, Supplementary Notes 1-4, Supplementary Methods and Supplementary References
Genes (38): SON RPS26 SF3B5 HNRNPA1 SLIT1 TBC1D25 RPS6 RPSA SLC25A39 RLIM XK TMEM140 RPS24 SALL4 RNF181 TAF12 UBE2R2 RPLP1 SRSF1 AFG2A RPS16 GTF2H1 TFPT POLR2C RPS8 RPS15 RPS2 TEAD3 SSR3 SKP1 TIMM22 SRSF3 SUCLG1 RPS11 TRAPPC2L MRPS33 SIAH1 GTF2F1

Column: ncomms3212-s1.pdf-12-UBE2V1
Caption: Supplementary Figures, Tables, Notes, Methods and References.Supplementary Figures S1-S19, Supplementary Tables S1-S17, Supplementary Notes 1-4, Supplementary Methods and Supplementary References
Genes (8): UBP1 ZMAT2 USF2 FAU YBX1 ZWINT ATP6V1E1 UTP18

Column: ncomms3212-s1.pdf-14-GAGE12J
Caption: Supplementary Figures, Tables, Notes, Methods and References.Supplementary Figures S1-S19, Supplementary Tables S1-S17, Supplementary Notes 1-4, Supplementary Methods and Supplementary References
Genes (28): GAGE4 GAGE2A ARHGAP42 PAGE4 PAGE1 GAGE2E GAGE2D NANOS1 GAGE13 GAGE1 PKNOX1 MYEOV LBX2 STEAP1B SLC25A52 INMT GAGE2B RXFP1 HCRT MSMO1 HRK IL31 GAGE2C GTSF1L RHD TMEM144 ZBED3 USP6

Column: ncomms3212-s1.pdf-17-Symbol
Caption: Supplementary Figures, Tables, Notes, Methods and References.Supplementary Figures S1-S19, Supplementary Tables S1-S17, Supplementary Notes 1-4, Supplementary Methods and Supplementary References
Genes (37): ACOT11 C17orf78 ADAM32 DMBT1 CD55 C3 CEPT1 DDX10 EPX CDCA5 DHRS3 C8A ENPP5 CUL4B CD46 CDH19 EVI2B AANAT AFM ABHD18 CD200R1 AKR1D1 CNPY4 ENG CPN2 DPP4 CATSPERT ARMC9 ANO9 ATP2A3 CD5 CIDEC ADAM19 CD300LF CGNL1 C3orf38 AIFM3

Column: ncomms3212-s1.pdf-18-FAM82A2
Caption: Supplementary Figures, Tables, Notes, Methods and References.Supplementary Figures S1-S19, Supplementary Tables S1-S17, Supplementary Notes 1-4, Supplementary Methods and Supplementary References
Genes (43): GTPBP3 NFYA HSDL2 NEBL NMBR NID2 IRF9 NBN HPS6 RESF1 MYH15 IZUMO1 NDUFB1 MYH1 FREM1 FGB FRK FSTL4 GIMAP7 HEMGN ADGRA3 MEIS3 KNG1 LMNTD1 LGALS3 HNRNPLL NTNG2 FOXH1 GPR146 H1-6 MYOT FER P2RY11 NPNT P2RY12 IQCF5 KCNK4 NOX3 MAP2K6 COLGALT1 KALRN MAP3K15 FTSJ1

Column: ncomms3212-s1.pdf-19-PCDHGB7
Caption: Supplementary Figures, Tables, Notes, Methods and References.Supplementary Figures S1-S19, Supplementary Tables S1-S17, Supplementary Notes 1-4, Supplementary Methods and Supplementary References
Genes (43): SUMO1 SLFN11 TM4SF1 SLC44A2 SLC22A14 SPRYD7 PWP1 STRADA SPAM1 PHACTR4 PLD4 RAPGEF3 PGC RTL1 RPL23 SIGLEC5 PPP1R12C POLRMT PITPNB RHNO1 RAD51AP2 SPEG SLC39A2 SLC16A1 PDE9A TLR9 SCGB1C1 SLC13A3 PLSCR1 TCOF1 SCEL SIGLEC10 RSPO1 SPTBN4 SCN5A SGSM3 SLC22A6 SLC9C2 PRSS53 TCEA2 THAP12 PRRG1 SMAD4

Column: ncomms3212-s1.pdf-20-TMPRSS11F
Caption: Supplementary Figures, Tables, Notes, Methods and References.Supplementary Figures S1-S19, Supplementary Tables S1-S17, Supplementary Notes 1-4, Supplementary Methods and Supplementary References
Genes (6): TPM2 UBE2W TRPV5 TRMT61A TOX2 TNXB

Column: ncomms3212-s1.pdf-22-Symbol
Caption: Supplementary Figures, Tables, Notes, Methods and References.Supplementary Figures S1-S19, Supplementary Tables S1-S17, Supplementary Notes 1-4, Supplementary Methods and Supplementary References
Genes (21): PRSS23 DENND1B APC DDX1 HELB C6orf62 SSH2 MED23 UMPS CNGB3 DDX4 HARS2 MED13L BRS3 SMYD4 PHTF1 NCAPD3 VPS4B ERI3 DST FSHB
